Gene lists read by software from the paper's tables and supplementary files (Rummagene). Names were converted to human gene symbols, whatever the organism studied; row order is not kept.

Genes (20): APLF, ASF1A, ATM, ATR, BLM, BRCA1, BRCA2, CHEK1, CHEK2, EXO1, LIG4, MDC1, PALB2, PARP1, PRKDC, RAD51, SPO11, TOPBP1, XRCC2, XRCC4
Column: cancers-12-00876.nxml--Repair_Component
Caption: each one encompassing distinct components and predominating during different phases of the cell cycle (**Table 1**)  Components and upstream regulators of the DSB repair pathways (HR and NHEJ)Common/upstream factorsATMATRCHEK1CHEK2TOPBP1MDC1H2AX/H2afxPARP1Non-Homologous End Joining (NHEJ)ASF1ATP53BP1/Trp53bp1Ku70/Ku80 (XRCC6/5)APLFArtemis (DCLRE1C)PRKDCLIG4XRCC4NHEJ1 (XLF)Homologous recombination (HR)BRCA1BRCA2EXO1PALB2RAD50-MRE11-NBNRAD51RBBP8 (CtIP)SPO11BRIP1 (BACH1)XRCC2BLMRPA

Paper: PMC7226545
